Paper: PMC9831109
Source: Rummagene, which extracts columns of genes from supplementary tables. Genes are given as human symbols even where the study used another organism, and not in the table's order.

Column: skac311.nxml--Gene
Genes (6): CXCR1, CXCR2, IGF1, IL15, IL6, RPS9
